Paper: PMC11882776 (part 6 of 14)
Source: Rummagene, which extracts columns of genes from supplementary tables. Genes are given as human symbols even where the study used another organism, and not in the table's order.

Column: 41598_2025_89760_MOESM4_ESM.xlsx-CD4_Tn-gene
Genes (2024): RBM25 TXNDC17 IKZF2 ERBIN IRF3 THUMPD1 RBM47 CHD3 PGRMC1 APOBEC3G PHPT1 RGS14 FEM1C PALM2AKAP2 IMPA2 KRT8 ITPKB SAFB2 PLCG1 SLC1A4 COX14 IPCEF1 LGALS8 ICAM3 IFI27 JMJD1C SIN3A SETX TNFRSF21 MAL2 ACOT7 GIMAP1 RGS12 TATDN2 SNRPD2 SOCS3 ZFYVE21 SOCS6 BIN1 CNTRL SLC38A1 DAB2IP IL7R CD28 TTC39C FHL3 CKS1B KIF1B ITGB7 HSPA6 MPZL3 NME1 SESN3 MAPK6 AAK1 NDUFS2 LRIG1 XPO6 SLC39A7 ARHGAP45 ICOS POLA1 GSTK1 TTLL5 SCRIB JUNB ZNF562 MYLIP CARMIL2 MORC3 VMP1 CTC1 PRKCA MINK1 S100A13 SH3KBP1 PCED1B LGALS3BP NDUFS6 SMC4 TIPARP S100A16 NAPRT SGPL1 QTRT1 SYTL2 PDXK SHB ITM2A DAPP1 TRIO UBE2E2 FCGRT MOB3C SFXN1 RAPGEF6 ASPH CHD2 LIME1 CENPP WARS1 SARAF PLK3 PHTF2 MPHOSPH8 CLTB ZBTB18 EIF3H ERN1 SLC9A7 PTPA TRAPPC6A PLXDC2 LMNB1 GAA WHRN LRRK1 NOL4L GPAA1 ZDHHC3 IL18R1 KCTD5 FLT3LG MAPRE2 C9orf78 GBE1 ZBTB44 SMAP2 PXN CDK13 LAPTM4B ACSL4 ADRB2 EGLN1 NUMA1 INPPL1 TAOK2 CD68 SUN2 SLC39A1 DNASE2 TM9SF3 PFDN2 FAM78A KCNAB2 SEC62 SEPTIN6 TCF7 TERF2IP AP3M2 AP2M1 ALS2CL SEM1 PLXNB2 SMG5 SLC25A45 SLTM USP36 S1PR4 DOCK11 DGKZ ARPIN GPR132 PLEKHF2 AKT1S1 DENND3 BCL9L FOXP4 AKNA JADE1 UQCRB AGFG2 POFUT4 CCR4 NCKIPSD UTY EIF4EBP2 ABHD12 GOLGA8B HMGN4 EID1 KCTD3 SAMD3 LTB LTBP3 GSTP1 PRDX2 AKIRIN1 LGMN COPB1 CYTIP VSIR NRIP1 IER3 UBAC1 TMF1 UCP2 BICRAL RHCG ZNF496 LAPTM5 PICK1 VPS13C P2RY10 PRMT2IP MFN2 RREB1 APBB1IP DNAJB11 ALKBH5 EVL POLD2 BET1L DUSP2 CCDC50 MAST4 TNFRSF1A PYGB ACAP3 GPR137B RCN1 PCNX2 SIRT1 NDST1 SCAMP4 MXD1 SLC44A2 KRT17 ZNF217 P2RY8 ERICH1 SLC15A4 MIMS1 LIMK2 SP110 RNF44 KLF12 PDE7A ANXA4 CEMIP2 KLF5 PDE4B FGD2 ITGA2 ELOA NUDC ETS2 PPP2R5C STX16 UCK2 OGT MACROH2A1 AACS ALCAM YEATS2 MAFG CTSZ DCAF16 IGFBP4 ATP2C1 IRF8 BAZ2B RNF19A SAT1 RDH13 RASA2 UBTD2 BSG INPP5D IFI30 CORO7 TRIR SNU13 EHBP1L1 MAP3K6 LAX1 UBASH3A UBE2B MAT2B MCM5 GTPBP1 ACSL1 CHMP7 DNAJC5 R3HDM4 PLCXD1 NR4A2 GTF3A PLBD2 TSPYL2 UBE2D3 SMAD7 SNRPN EFNA1 NFKBIE LAP3 BCL2 TGFBR2 PLD3 MCL1 RCSD1 ATP13A3 PHC1 POLR2A PAG1 ARHGEF6 TMEM165 GIMAP7 CXCL16 PIGL C6orf132 SYNE2 DUSP3 NDRG1 WNK1 HNRNPA0 SPPL2A STMN1 STK11IP AKAP13 SPOCK2 RASSF3 PCSK7 RAC1 LMF1 TUBGCP6 DLG5 SLC44A1 CCR7 CD226 ALOX5 IER5L TLK1 CAB39 PLEK SERPINH1 NOP58 NCAPD2 GPNMB SOS1 GYPC VDAC2 HCLS1 PSMA4 BTBD9 DAZAP2 CNDP2 HDAC7 HIVEP3 FGL2 SSH2 SLC43A3 GCLC HSPD1 ARHGAP25 SDC1 SLC1A5 MGST2 GNA13 S100A11 CD151 ZNF276 CDH1 ZNF655 CAPN1 DDX3X CREBRF MAPK13 TRAF5 EHF ICAM2 SVIL CASK DUSP10 NECTIN1 BCAS2 FNDC3B EVI2B ZNF493 ABRACL CTSH GMNN STX11 GIMAP4 MAL BST2 PITPNA TASOR PSAP GPCPD1 SPTAN1 LDLRAP1 TAGAP PUM2 GATAD2B SKAP2 ST14 CITED2 C1QA ACTN4 CDK4 TYROBP CRTC3 PPM1K NFIL3 ARIH1 EPAS1 OCIAD2 GAS6 IL1RN RNF144B CEP120 ASPSCR1 GNB5 SCPEP1 LIMA1 IP6K2 KDM5B LZTS2 KSR1 PTMS ATP1B1 IL12RB1 LIX1L LDLRAD4 NXF1 JAK3 CSRP1 TPM2 TXK PTTG1 RHBDF2 IFNGR2 PAM NUSAP1 PDLIM5 TUBB ISCU FANCA FOXP1 LRRFIP2 RESF1 DDX3Y TNRC6B KIAA0930 PTPRC CDC42EP3 STX4 NAA16 TNIK SELL BIN2 UBE2J1 FCHO2 SSR2 TC2N SRSF8 ATP6V0B SLC43A2 MAP3K7 BCL2L1 SOD1 SLC2A4RG UQCC2 RAB13 NOP53 CUX1 NAB2 LMO4 IFITM3 CEP85L NUP210 POLE ATM RHOF CTSD C11orf58 CUTA ZNF394 SPINT1 KIFC2 PARP15 SPATA13 CWF19L2 PSIP1 MAN2A1 CNN2 GPR65 TSR1 NHERF1 C12orf57 ORMDL3 DHCR24 HIVEP2 OTUD3 NPTN SREBF1 DEDD2 SAP25 PLAC8 MX2 TELO2 FER ATXN7L3B GSN CLPTM1 CCSER2 FAM117A CD3E FCER1G TOMM7 SLAMF6 BTN3A1 CELSR1 BIRC6 PILRB TNFRSF10B GNG2 PRDX1 BRD10 SGK1 NCAPG2 CYLD GIMAP6 TMED9 CNN3 STK26 TMEM176B MAML2 RNF216 FAT1 CTTNBP2NL DNAJB1 SOCS1 EEF2 DYRK2 MOB1B SERPINB5 EFHD2 DDAH2 SLFN5 ADCY3 CSAD ENTPD1 BRI3 HEXB BCL11B JAG1 BPTF KCTD9 NELL2 RAC2 SCD UBAP2 TXNRD1 WWP1 DDX18 SEMA4D GPC1 SLC7A5 IRF6 SERINC2 FUCA1 SETD1B RABEP2 CPPED1 CORO1B FAF1 SLC2A1 LCK KLRB1 PHC3 DDIT4 SYK GPRIN3 MTSS1 ZFP36 EML4 EIF4A2 MICALL2 EMP2 CD276 SSH1 ANKH SLC16A1 EPHX1 ZBTB1 GNS SIRAL2 PCF11 MS4A6A PIM2 FADS2 TMEM116 ZNF331 MEF2A PHF3 CALM1 SQSTM1 SEPTIN11 PITPNC1 TEN1 APOE STK17A SRSF7 TNFAIP2 SELENOP LAD1 PRKCB TNRC6A ZNF101 TWSG1 ABCC5 PRRC2C FCHO1 LIMK1 KDM6B SRPRA UPP1 DYNLT1 SLAMF1 SOX4 MCM3 CKAP4 DDRGK1 LYZ EMP3 DSP ITPKC NDFIP2 MYO19 AREG ADAR EMC10 NFATC2 RAB11FIP4 OST4 TTC9 PLOD1 MYO15B ERAP1 CBLB CEBPZ MAF DSC3 IL27RA SAMHD1 ALG3 MSN IL11RA MDM4 NOTCH3 CYBB SPPL2B TRANK1 PRKCQ MFHAS1 MCUB JADE2 MALT1 PECAM1 ABR MED20 CD47 TIAL1 C9orf72 PLXNA1 CD6 CASD1 MT2A CORO1C MDK NFE2L1 AGRN RRP1 PDCD4 ZBTB10 TET3 RUSC1 KBTBD2 EBNA1BP2 S100A4 HPCAL1 ZBTB21 LDHB GRINA PTPRS NUP85 FLI1 PTPRK ATF5 PIK3AP1 BICD2 TIMM13 STRN4 LIMD1 CD4 CYFIP2 GATA3 FUOM ARHGEF12 ERAP2 SEPTIN8 DDX24 ZDHHC2 LLGL2 TMA7 STAT5B DUSP16 ATP6V0D1 NCK2 IK RNF125 PBX4 STAT2 TYMS NIBAN2 CSNK1E TGFB1 EPC1 MTHFD1 DSC2 PPP1R16B MYO1E LAMA5 XPO5 TRIM14 POLR2H STIM1 AP1B1 MFSD1 SLC16A7 LRCH4 TACSTD2 SS18L1 CEBPD PEDS1 STAG2 PLSCR1 CHD7 FLOT2 WSB1 HAPSTR1 GIMAP2 CCNI SFN RNF40 FOS WLS PYHIN1 PCMTD1 EXOSC10 IRF2BP2 PMAIP1 SCO2 ZFYVE16 ARHGAP4 KDM5A CNOT12 CD48 STN1 TCF19 CASP8 ESYT2 ZNF83 SSR3 USF1 CCDC91 SERPING1 RBMS1 TRAF3IP3 CD37 GPR171 DVL3 CPEB4 PKN1 PRPS1 HAVCR2 RASAL3 PLAU MAP4K1 ADGRG1 HINT1 SPP1 HMGN3 FANCI CFDP1 STX7 NLRC5 CD40 PSME1 JUND SMAD3 TAX1BP3 UNC93B1 GRK2 MICAL1 APP PPP4R3A MT1X SDC4 TNFSF8 RNF166 CTNNBIP1 HECA PSMD3 OCIAD1 EPS8L2 CREBL2 DOK2 RXRA PRXL2A MCOLN1 LAMB3 SPTSSA METRNL YWHAE RAP2A DAG1 OXNAD1 CD3G PARP8 FXYD5 KLHL6 CDR2 STYX ARHGAP26 DNTTIP2 ATXN7 TMEM71 MYO6 HSD17B4 PPP4C HEXIM1 CTNNA1 UBA52 CCND2 BTG2 NCSTN FYN PRKD2 CD27 TUBD1 PKP1 MAP3K3 NECTIN4 CARHSP1 ARHGAP30 LGALS1 GOLGA2 SEPTIN9 RARA MAFF SCAF1 CDC42SE1 STAU1 CD81 SMC6 SLC27A3 SLC25A37 NR1D2 CCNH PLIN3 CDKN1B SASH3 MLLT3 HES1 F11R CTBP2 CEP170B PTPRE ABL2 COLGALT1 TNFAIP8 ELMO1 NSMCE3 ATXN1 ASTL CXCR4 MARCHF9 NUDT16 DDR1 DOCK2 PUS7 TNS4 CSTF3 LCP1 RFFL RAB4A SPATS2L GALNT1 G3BP2 TMEM35B CALCOCO1 CSF2RA CD247 TPRA1 HK2 PNKD MAP3K13 SERINC5 FBXL6 PLD2 TBC1D10C IDH1 STK39 DENND11 NBL1 TPD52L2 ABCA1 CNST CDC42EP1 DSE RCAN3 KLF6 SNRK KMT2C MTCL2 TALDO1 KMT2E BCKDK NLRP1 CACNA1I PRDM2 BRI3BP CMPK1 CLDN1 SMARCA2 BAIAP2L1 TIMM44 SNRNP200 SIPA1 MYOF MYO1C KAT6B CCDC124 PIAS3 MED29 CD9 SLC20A2 CCDC69 TRAT1 MARCHF5 AGPAT2 RABGAP1L IDH2 TESPA1 CRYBG1 TIAM1 SELENOK LPAR2 DVL1 DYRK1A ETS1 TMEM106B H1-3 MTUS1 GTF2H4 MARCKS NAB1 ZNF644 PLEKHG3 FBXL3 ITGAL NLRC3 CDCP1 PDE3B PIK3R1 GLS CCDC66 LPXN SLC29A1 ATN1 KAZN DAAM1 TUT4 WDR13 COX7C GPRASP1 CREM THEMIS2 TRIM25 CYC1 CHSY1 CRACR2A GPR155 INF2 UXS1 CD83 ANXA5 ANXA2 RHOG KDM4B ST6GAL1 TSC22D3 SENP7 IKZF3 INPP5F ARHGEF18 RAB34 TUBB6 FAM107B STK10 DPYD ZBTB25 CAMKK2 CCDC88C MYADM RTN4 C1orf21 FAM162A KAT2B MTERF4 PIP5K1A MIER1 EIF3L PTPN22 CDYL DPP4 OPTN CD5 NUP98 SH3GL1 FYRD1 TIMP2 IL16 AUP1 SMS TTC39B ARHGAP9 PHF10 NR3C1 KRT16 S1PR1 CXXC1 PTPN7 AKR1A1 GPD2 HDLBP ADM TTC3 ZC3HAV1 NRP1 EPN1 TMEM63A GPI CLIC1 MYL12A UNC13D PFDN5 GIMAP8 ATOSA ANKRD44 KLF13 HERPUD2 EGLN3 PER3 RNF144A NMRK1 KPNA5 TRIOBP HELB TXLNA CTPS1 ARHGEF1 MIIP RAB24 CDKN2B COMMD4 CBX4 RFLNB ISG20 PPP1R14B PNRC1 PLAAT4 SELENOS DAPK3 MECP2 ORMDL1 TNFSF13 ANAPC7 CDKN1A MAX TMC6 RNF138 KIF13A ELK3 AGAP2 SNAPC4 NUPR1 UXT SMARCA4 CD53 IRAK4 UQCRC1 ADIPOR1 SKIL TENT5C NKTR ANAPC16 TSC22D4 PHC2 MACF1 GRK3 HBP1 ST3GAL1 CDC42BPB EPB41 MMP14 SEC14L1 S100A14 IFI6 EIF4B EGFR CD2 SLC16A3 MCM4 MVD PCNX1 PPIF PISD TMEM204 ATAD3B YPEL5 CD40LG CGGBP1 TFCP2L1 ATP8B2 URI1 PACSIN2 NRBP2 JCHAIN CDK2AP1 SPINT2 BAIAP2 TAB2 NADK CASZ1 BTG1 EPHA1 RNASET2 IRF1 BAG1 ARID5A EDEM1 CTTN SH2D2A MPP7 CIMAP1B COL7A1 NEK6 CD74 GALNT2 RHOH DPP9 ARHGAP15 BIRC3 RNF157 ZNF638 CSRNP1 KCNA3 LFNG IQGAP2 CD24 CARD11 GLIPR1 TEX2 NCOR2 DUSP23 RAB10 PPP4R3B SFI1 CCR6 CMTM7 LRBA HNRNPLL GTPBP2 CLINT1 NRP2 JOSD1 IL13RA1 SACK1H ITGA4 HS6ST1 DOCK5 CLK1 THADA MCM7 CREG1 IL32 PRMT9 ATF7IP CMTM3 CTSC ARL4C MGAT5 SIRPG DBNL BTN3A2 KLF2 NPC2 ELF3 ANXA6 RGCC TNFAIP3 KAT7 RTN3 PTPRF NSD3 ST8SIA1 ACACA ITM2C PPP1R16A CYFIP1 PSTPIP1 EMB TMT1A POLR3GL NFATC3 DSG3 TTLL12 HERPUD1 EIF4EBP1 TBC1D1 RAB31 DDX39A TBC1D8 PYCARD IQCN HELLS CCDC59 SERINC3 HSPG2 AP2S1 SGTB ARHGEF3 FOXO3 IFNGR1 ENSA POLR2E ZNF532 CENPW NSA2 DUSP1 WDR82 INTS6 ARL6IP5 CBX7 PHF19 SCARB2 LRRC8C DHX36 LIMD2 CERK PIP4K2A DEF6 APOL6 COL1A1 FDPS ATP11B GFOD1 ARHGAP18 ARCN1 SLC12A4 NT5C KCTD10 NECTIN2 NUFIP2 IL17RA NPC1 SLC4A2 FCMR PKM FHIP2B GMFG PRDX4 WDR45B RAI1 RGS1 ATP5MC2 IGBP1 RNF149 HACL2 ZNF385A NDUFV2 PGGHG AUTS2 SCRN1 FAM43A CHAF1A ALG13 ADGRE5 SKAP1 EZH2 TANC2 PRPF38B MAN1C1 PTK2 GRN ICAM1 TUBA1C OAZ2 RBM38 IFITM2 KDM5D PABPC1L VPS37B ACAP1 PSPC1 SEMA3F TMEM248 NAGK ITGB5 P4HA2 MGAT1 VMAC ITGAV QSOX1 SYTL3 CSNK1G2 S100A8 GTF2B SH3PXD2B MSL2 FSCN1 RASGRP1 RAB5C ARRDC2 CLEC7A TNS3 HNRNPUL1 EPPK1 DDX17 RAP1GAP2 ELF1 PRKCH ITSN2 TXNDC5 TGFBI CUL3 CHMP4B MED28 RIOK3 THOP1 RASGRP2 PPIG DYNC1LI2 RERE YBX3 ASH1L GNPTG HCST NIT1 SYVN1 ARID5B CNOT8 TRIP10 PSMC3 PLAUR HMG20B RUNX3 DST PERP CIITA TRAF1 FKBP11 SYNE3 INAVA IRS2 CLDN7 ORAI1 KIAA2013 CD52 CCNG2 SLAMF7 RBL2 RRBP1 JAK1 MLF2 RAP2B RCC2 DNAJB9 TAF7 YPEL3 AIP TCF3 TRPS1 ITGA3 TNFRSF25 PPP1CB SYAP1 FMNL2 MYO18A TRAF7 PIK3CD STAT4 EEF1G FABP5 CDC25B GNG10 PTPN4 TRIM22 LGALS9 THEMIS PLCB2 P4HB IL10RA HGS ZBTB17 MTHFD1L ZMIZ1 SP4 ENO1 CKAP5 ITGB4 MARCHF6 MRFAP1L1 NFATC1 JUP CD84 MBD2 MIB2 HES4 PER1 SC5D TTF2 MRC2 H1-10 SP140L MLLT6 CALU PLCG2 GRK6 EGR1 PDLIM2 RAP1A ZC3H12D DOCK8 FMNL1 FOSB ANKRD12 CLCN7 TMED4 OS9 GNB4 ITPRID2 YWHAQ BID H1-2 PON2 SPI1 ZNF831 LRP1 CNNM3 HAUS3 CTSB TMSB4X C1QC PTGFRN TRIB1 ARAP2 NET1 ACOT9 CAPG TRABD2A FKBP5 SPN EPHA2 ACP5 BASP1 WAS RHOB TAPBP SYTL1 SHTN1 DUSP5 IDS PCM1 ZC3H6 SWAP70 PSD4 VASH1 ITGAX RNF213 NEDD4L TBC1D9 ALDH2 CTSL SIT1 SELPLG TRADD FRYL GLCCI1 CLUH RELT TRIM29 SLA2 EIF1 PPP1R15B SLC39A8 BICDL1 KAT6A KIAA0319L RNF38 LDLR RIPOR2 TSPAN14 ZAP70 EPC2 LPCAT1 DOCK1 MBP ABI3 NR3C2 WDFY2 CTNND1 LRRC8A CLN6 CD7 ELK4 HELZ LAT UBQLN2 ATP5MG ALAS1 MUC1 TOR1AIP2 SRGN MGME1 USP20 CDK17 LMNB2 PI4K2A TCP11L2 PCYOX1L CEP85 GUK1 GNA15 IFITM1 FXYD3 PRKCD TYMP ESYT1 GPR174 FARP2 INTS7 SF3B1 SLC4A7 KHDC4 GLUL OMA1 TXNIP SMARCA5 ERCC5 SIRT2 INPP4A TTYH3 CCM2 SPATS2 MEPCE RGS10 ROCK1 NAP1L4 GM2A EHD1 REST ZEB2 S100A9 PRPF6 ACP2 TXNL1 SREBF2 LPIN2 KIF2A SRSF5 FBXO7 GBA1 FAM89B GCC2 MAP4 ACVR1B SAMSN1 DYNLL2 USP3 TMEM63B ABHD2 KIAA1217 THBD FGD3 ELOVL5 ATF3 RNF139 ENG ADD3 TMEM184B NCKAP1 SMDT1 CSF2RB CIRBP INCENP PPP1R37 USP9Y MGAT4A ITPRIPL2 NOSIP ZNF768 HAUS5 TP63 N4BP2L2 CSTA CRIP1 LMNA IL2RB ATP2A3 HSPB1 DNAJA1 PPFIBP1 HSPA8 ATP6V1A TGOLN2 LBH TOB1 BLZF1 PLCB3 COX4I1 CA2 KRT10 PGD LY9 SRRT ACADVL OGA SLC25A39 DBI IQSEC1 DGKA RNPEPL1 CSTB BRD2 ADAM9 SLC66A2 TNRC6C ADAM15 SYNRG DDX6 BRD1 SP3 RGL2 STK17B CDK12 KMT2A SLC2A3 CD69 B2M CHIC2 ARHGDIB EIF4G1 EVI2A PPP4R1 KRT13 ERRFI1 ATP6V1B2 MPZL1 RSRP1 LEF1 SERPINB13 EEF1B2 KRT19 FNBP4 ETNK1 ZBTB7B DOT1L KRT15 SH3PXD2A HMOX1 LIG1 HABP4 CLIC4 OAS2 IKZF1 NT5DC2 GIMAP5 DENND1C DGKE HSPA1A GMIP PHF12 MBNL1 EIF6 TMX4 ST6GALNAC6 ADAM19 INTS3 RUFY3 GPR183 CD96 OSBPL8 NCOA7 PYGO2 PLCL2 RIN2 DPYSL2 ANK3 CST3 CYB5R3 LEPROTL1 SP140 POLD1 UTRN C16orf54 TBC1D2B FOXO1 BCL2L2 ARHGAP27 KLHL36 ANO9 SLC15A3 APRT PRKACB ST3GAL2 ZBTB4 MCM2 HERC4 TMBIM1 MFNG CD3D FUCA2 RASGRF2 MAPK1IP1L SELENOM TSPYL1 SEMA4B MYCBP2 TMEM243 STK38L CLASRP CHD1 BACH1 LAMP2 SORL1 SCML4 TSPAN3 IL20RB KRT6A MANBAL EMP1 CNOT6L ZFP36L2 EIF3B TIMELESS COMMD6 KCTD12 ARHGEF10L ARID3A SIL1 TM7SF3 BIRC2 ABCC1 CCND3 MAFB SAP30 VAV3 S100A2 STING1 ARID4B NCOR1 SF3A1 PNPLA2 LNPEP TDP1 TRMO TRA2A MAP3K8 PLEKHG5 SPARC C1QB BTN3A3 HRAS AHDC1 CNTROB SLC7A6 BHLHE40 PHF11 FBXW7 PLXNB1 GIPC1 NFIC JMY PPP6C CD55 CRELD2 SIGIRR ZNF800 ZEB1 CNBP MAST3 PIK3IP1 SEPTIN1 NDFIP1 SETDB1 PGM2 PLXDC1 PDK1 LTBR STX3 CD44 KYNU TBC1D9B ZMAT1 NAV1 SATB1 MDFIC MKI67 DDX5 WIZ NOTCH1 TMEM106A PFAS HDGFL3 RACK1 CYB561A3 ZNF609 APBA2 FNBP1 MYH9 BLVRB CD109 SLC6A8 RORA PDLIM7 EEIG1 PACS1 HERC1 STK4 NOTCH2 DGCR8 TNRC18 COMT PSMD2 TRIP6 STK38 NPEPPS CXCR5 MBOAT7 CDK2 MYO1D CLEC2D YWHAG RHOC USP25 CD63 GPBP1 VAV1 PTGER4 PAK1 ASAH1 PHF5A CCDC12 RBM15 USP34 IPPK CHURC1 FLNB MAP4K2 WIPF1 CCNT1 CHP1 RASA3 SERINC1 GALT TRAK1 RSBN1 PEA15 BMP2K KPNA4 FGD4 TLE5 DIAPH1 PLEKHO2 PHF1 DENND2D CSK PPP1R13L DOCK10 CEP68 GOLIM4 CCDC88A DERA TRRAP PML ASXL1 ADD1 SRSF4 SRC SPATA20 MAPK7 TRIB2 UBB KIF21B CLIP4 RNH1 ABHD14B H1-0 SH3BP2 IL6R HERC3 ZFYVE28 NPAT LINS1 STMN3 KDM4C HDGF DUSP22 IL2RG PBXIP1 SFT2D1 FASN TUBA4A UBALD2 CMIP IFRD2 QKI VEGFA SNX20 UBA7 KRT5 CIB1 EIF4E3 SNX8 ATP6AP1 BNIP3L MYDGF CRBN CYTH1 NAGA TFRC MAN1A1 NHSL3 CAMK4 PDE4D EEF2K KRT14 ABLIM1 PRCP ARAP1 TMC8 CEBPB CERS6 DOCK9 CD14 SUSD3 YOD1 FYB1 TPD52 PDIA6 TMEM123 FAT2 SYNGR2 LASP1 TMEM131L CAPZA2 FAAH2 CRLF3 LPIN1 AFDN CDKN2A RNF130 LYN CORO1A SLFN12L RIPOR1 TMEM245 VARS1 SLA SYMPK SKI DHRS7 PTPN12 APOL3 CTDSP2 APOL1 TCF4 NCF4 SSH3 OGDH ANXA2R HOMER3 RNPEP APLP2 LCP2 SERTAD2 AKT3 CSGALNACT2 STT3B ULK1 PAPSS1 RPF2 ITK DENND4A YWHAH CELF2 SPTY2D1 VAMP2 GRAP2 CDC42SE2 XPNPEP1 BOP1 TUFT1 EXT1 RASSF5 CDC14A SH2D1A RBM33 ID1 IL21R COMTD1 GNL2 KLF4 MOAP1 SMCHD1 HIPK1 GPSM3 LGALS3 SP100

Column: 41598_2025_89760_MOESM4_ESM.xlsx-Tfh-gene
Genes (1657): TUFT1 ZAP70 ATP6V0D1 LCK SLC4A7 KRT5 INAVA MCOLN2 PRKCD ERBIN ITPR1 NDUFB7 ABCA1 TRIP6 FAT1 XPNPEP1 CAMK4 SNRPN SLC20A2 IKZF4 INPP5F DOK2 SESN1 PTPN23 EMC10 VEGFA COMT DENND2D NAP1L4 CYB5R1 IL20RB ITGA4 TOR1AIP2 AGFG1 ACADVL PFN1 KLF6 ULK1 QKI LAMA5 RXRA LAPTM4A ITK NAGK NIBAN2 ATP1B1 SPATS2L MXD4 TCF4 SGK1 AFDN ATXN1 ASH1L MXD1 NLRC5 PTMS ZC3H6 EXOSC4 NAPRT STIMATE RUNX2 PYGB MFSD6 JAK2 FUCA1 TMC6 CRIP1 TOX MYEF2 ARHGAP9 CXCR3 BCOR STK38L CNN3 PDE3B SLC29A1 KCTD12 ARPIN FCER1G YWHAH DNAJC5 FCHO2 SPARC TANK CCR7 TTLL12 CENPW SLC2A3 CLEC2D RHCG EDEM1 MACROH2A1 RRP1 TERF2IP PCNX2 FGD4 SUN2 BIN2 ETS1 CDYL2 ALDH2 CKAP4 WIPF1 ACAP3 ROCK1 DUSP3 MTHFD1L TIAL1 SP140 TMSB4X CA2 SLC2A1 SQSTM1 WDR26 DNAJB14 YPEL5 PGRMC1 KDM5B ATXN2L MAN2A2 UNC13D CD96 CD27 EPC1 KLF5 HBP1 BNIP3L SARAF FBXL3 CLUH EPHX2 RGS1 NR4A1 SEPTIN8 TTYH3 POLD1 INF2 KLF12 MAPKAPK3 LAPTM4B HAUS5 RGS12 GPRIN3 VAMP2 HOMER3 CTTNBP2NL SPTAN1 RAC2 CLTB MYH9 COLGALT1 LSP1 DDAH2 MSL1 CD37 RSRP1 SOD2 PKN1 AKNA CYFIP2 TYMP APOBEC3D CDKN1A LRCH4 NELL2 MPHOSPH8 MICALL2 STING1 NKTR SLAMF1 CSTA TNRC6C NECTIN1 PYCARD SHTN1 TXNIP GYPC SIT1 STAM PICK1 EPB41 EGFR AURKAIP1 NOTCH3 VAPA ALDH16A1 FNDC3B HK2 OTUD5 BIRC3 BRI3BP YBX1 NFATC1 CMTM7 ABCC1 RAPGEF1 CD84 TNFRSF18 ZMYM2 SNX9 TUBB6 CIITA LPXN GOLGA2 ANKS1A PRPF38B DOCK5 FURIN PACSIN2 SNRNP200 SLA AGRN PRRC2B LAMB3 DLG5 SERPINB5 LRBA DENND1C JADE2 TENT5C LGALS3BP TFCP2L1 KIAA0930 CD200R1 AKT1S1 PLCL2 MGST2 NPDC1 SLA2 USF2 TAPBP CHST11 MAGEH1 MAFB FTH1 LPIN2 FAM162A CCDC88C APOE RIOX2 DAZAP2 SP4 MTUS1 NPC2 EMP2 ITGA5 CIB1 STMN1 KRT13 PHC2 EVL ACTR1B CASZ1 CHMP7 SF3B1 PRKCQ SLC27A3 ENY2 MAP4K1 MAN1C1 SH3BGRL3 SERPINB1 RNF19B ZNF768 CD3E SETX FOXO3 SELL KMT2A KCNN4 TSPYL2 MKI67 SNX3 JAML ELF3 POFUT4 ABCA2 BAIAP2L1 AKAP13 TPD52 IRF4 CDK2AP1 TRIP12 S100A10 KIAA1217 TIMP1 KYNU EVI2B SMARCA2 EIF4E3 NOTCH1 SLC38A1 ARHGEF6 SRSF5 CXCL13 STK10 HSP90B1 TUBA4A PIM1 GNAI3 NUPR1 CTNND1 HSPA8 SLC16A1 GMFG TRAT1 DIAPH1 PUS7 RIOK3 PAK1 PHACTR2 SLC25A37 ARHGEF1 NEK6 CNDP2 SEPTIN6 RHBDF2 OPTN YBX3 APOBEC3G TAX1BP3 TSC22D2 DUSP16 CDC14A LTBR GPR174 PGGHG CSF2RA HBS1L TRAPPC9 EIF4A3 TES ELOA PDLIM7 PPP4R1 HABP4 IFITM2 ZNF385A DAPK3 CASK TANC2 CDC42SE2 RNF130 ERO1A UTRN F5 GSTK1 C6orf132 ASXL1 LRRC8C CYSLTR1 NET1 PBX2 CDK6 PARP8 JMY IPCEF1 MTCL2 JAK1 STOM NEDD4L AP2S1 SRPRA KIFC2 MYOF SFN EIF1 FBXW4 FMNL1 ETS2 TMBIM1 EMB MARCHF6 RASSF5 DOCK7 ICOS SKAP2 ELMO1 SGPP2 IL21R CUL3 SLC7A6 CLEC7A PHTF2 PTPRF FXYD3 ZC3H12D TBC1D4 APLP2 MAT2A RHOQ INTS6L SIAH1 MARCHF7 CCDC141 SIK3 MYO6 SEPTIN1 ST14 CTSD PRKD3 MAL DGKA EEF1G FYRD1 ITGB4 ACTN1 TUBB HSPA1A PSME1 CYBB HEXB SOCS6 NECTIN4 STAT5B PLAU SACK1H PDCD1 SKAP1 OGDH PPP1R16B IL18BP GPR171 SPATA13 GNL2 TMEM64 AGFG2 PTPN12 LY9 NOP16 JMJD1C SNX8 THEMIS2 HUWE1 MEGF6 SMAP2 GSDMB WDR45B GTPBP2 PCYOX1L RUNX3 ZDHHC3 CYBC1 CD6 PDE7A FBLN7 STK39 TC2N SERPINH1 TRIM25 DNMT3A GPD2 TRAK1 SECISBP2L YWHAG SERPING1 ARAP2 CD2 COQ9 NRP2 TSR1 ARHGEF3 GRINA COL7A1 IMPA2 FRYL KMT2D GNS SMAD3 CORO1A MTSS1 PSD4 SLC25A46 FLOT1 ANXA2 AIP GIPC1 CD81 PLEKHG5 S100A6 HNRNPUL1 COTL1 CCND3 SCO2 TNIK TGFBR2 SYK PIK3IP1 PIK3AP1 NAB1 LSR PLXND1 RAP2B LRRFIP2 CNST ANXA5 IRAK4 YPEL3 ZBTB1 TATDN2 SCML4 YPEL2 SRGN FCGRT NFE2L1 ZNF217 KIF1B FAM107B SYNE3 CMIP DYRK1A NRP1 KRT8 HDAC7 HMGCS1 PIK3CD LZTS2 MYO1D CDKN1B EPS8L2 RILPL2 RGCC KCTD3 ARGLU1 DVL1 ADRB2 TPM2 ZEB1 JAG1 PELI1 RNF144B RASSF1 NUMA1 SLC25A24 GAS6 HELB RREB1 APBB1IP PPP4R3A SENP7 MAPRE2 N4BP2L2 ADAM15 DUSP23 FYB1 BIN1 TMEM245 ATP2B4 MTERF4 VDAC2 GRK2 CERK ADAM19 IFNGR2 LIMD2 CD3D GCLC METRNL SYNE2 KDM3A JPT1 AEBP2 EPN1 CD151 SLFN12L MTHFD1 KLHL21 BAG1 TRAPPC10 RAB11FIP1 CD109 SLC9A9 CD74 AKTIP CNTRL NCKAP1L EGR1 KAT6B PRKCB CSF2RB VOPP1 LAIR1 CUX1 BOP1 NHSL3 ADGRE5 APOBR ALOX5 CGGBP1 SIL1 NCK2 ESYT2 SIGIRR ZNF827 SH3GL1 GEMIN7 C11orf58 BCL2L2 EEIG1 CHN1 NRBP2 CERS6 APOL1 BATF TRIM29 SLC15A3 CD63 DOCK8 CYTH1 APPL1 ANO9 FBRS TFG SNX20 QSOX1 GPNMB NUSAP1 PRKACB INTS6 NCAPG2 TTC39C ATP6V1B2 LAT TNFRSF1A EPHA2 SLAMF6 SESN3 KDM5D LTBP3 AUTS2 ARID5B IL12RB1 SLFN5 PISD PCNX1 CD7 GTF2H4 ZZEF1 TAB2 RAB27A MAPK13 INTS15 PRXL2A FUBP1 BIRC2 DUSP2 FEM1C RGS10 PFDN2 PGD LRRK1 ATP11B TRIM14 LAMP2 FGD2 RNF38 RUFY3 TYMS HERC4 BPTF RAB10 IL7R LGALS1 RACK1 C1QB FAM78A TNFRSF25 PCED1B DHCR24 TNFSF13 ITM2A BID PRDX4 CXCR4 ZNF281 TBCB CD40LG CTNNBIP1 CIRBP HIVEP2 ZFYVE16 S100A4 CPPED1 SYT11 ALOX5AP NEK7 PTK2 NFATC2 ZMIZ2 TRMO PKP1 MAL2 TIGIT ASAH1 SERINC3 RDH13 ZNF562 TTN TNFRSF21 UXS1 SLK CRACR2A KRT16 RGS2 CCDC88B ARID4B CENPP EPC2 NDRG1 ANXA1 ITGAL ARHGAP26 IDS KAT6A TBC1D1 CXCL16 CBX7 SUSD3 CD44 ATP6V0B VAV1 UTY TNFRSF1B TSPAN14 REL PLXDC2 KAZN RSBN1L ENG CLINT1 HSD17B4 BCKDK BRI3 STT3B CD3G AHDC1 ELF1 GADD45A SEMA4B FERMT3 MCM4 ACVR1B NLRP1 UCP2 RESF1 IL16 YOD1 CCSER2 C12orf57 RELT MT1X RAC1 PTPRC NCOR2 MYO1G PDE4D UPP1 SPI1 MBD1 IFI27 LGALS8 USP3 B2M HNRNPLL ICAM1 MAST3 CCNI PPP2R3B CEP120 CLN6 IKBKE TNRC6B CDR2 TRIP10 EGLN3 KMT2E FYN LTB SP110 ARHGDIB P2RY8 ZNF331 NFAT5 VPS13C CCR4 CEBPB DSTN RFTN1 CD28 AKAP11 ITGA3 IQGAP2 CCL5 OGA MCM3 STAT5A ACAP1 SDC1 IER5L ARRDC3 VMP1 DDR1 SH3PXD2A NDFIP1 CD4 SCRN1 POLD2 RHBDD2 DVL3 SNX2 MGAT4A RASA2 CCDC88A RAB13 CHIC2 PTGER4 JUND BASP1 MGST3 CELF2 ITGA6 C1QC CLIC4 JAK3 NCOA1 KLF3 ADAR NR3C1 CD14 RAB4A CLSTN3 MXI1 ANXA4 SERP1 RAPGEF6 WLS CD52 TBC1D2B LPAR2 OGT PLSCR1 LIX1L RCC2 PPP1R13L ANKRD44 NCDN MMP14 PSAP FLNB FMNL3 LRP1 FCMR ANKRD37 FASN CD9 CAST TAF10 UBE2J1 ZFP36L1 S100A11 TRIR PRKCH UQCRC1 PTPRK DERA MSN EID1 LRRC8D IP6K2 PTTG1IP TNFRSF14 RAP1A EPSTI1 NUDC TP53INP1 CASP8 KRT19 STK17B MAP3K6 PPARD PCF11 P4HA1 PLK3 AGTRAP AKT3 ARHGAP45 TUT4 ARHGEF10L TSPYL1 BICDL1 SOCS1 RABEP2 TALDO1 KLF2 CYFIP1 PPP4R3B CYB5R3 TSPOAP1 MAFG TRERF1 SH2D2A SIN3A PCGF5 P4HB DDX24 ANAPC16 SASH3 DUSP4 DPP7 PLXNB2 TUBGCP6 CD200 AHI1 NDUFS4 TNFRSF4 PCSK7 DEF6 KANSL1 FKBP5 HES4 PPIF PLAAT4 NBL1 H1-0 MICAL2 MAP3K13 PLOD1 SOX4 ID1 TRIM22 SPOCK2 HERPUD2 GUK1 TUBA1C RNH1 LGMN KLRB1 FNBP4 TSC22D4 CARD11 RASGRP1 MYO1C MFSD1 FAT2 MYO15B S100A8 LGALS3 SPTSSA NPTN NDUFS2 PJA2 KCNAB2 FXYD5 CAPG ST8SIA4 STK4 KRT6A ETV3 LUC7L2 CIMAP1B NUP210 INCENP CTSZ RNF4 SCARB2 CD5 PLEKHG3 ASPH TBL1XR1 ITGB5 MDFIC SCPEP1 DST GNL3 EHF ZNF532 IER3 JUP MARCKSL1 ABRACL PLEK FAAH2 MOB3C MSI2 PPM1M BCL11B ALS2CL PLCG1 CSTB ZFP36L2 SPN LEPROTL1 TIMM44 PLAUR RRBP1 RCN1 GIMAP7 GNG2 RNF19A F11R LAPTM5 TMX4 EBP NAV1 TBC1D10C ZBTB25 FAM117A DDX17 KIF13A RC3H2 SPINT2 SUN1 AFAP1 TPD52L2 ATF5 PTPN7 MEF2A SYNRG UQCC2 S100A13 RABGAP1L SERPINB13 STAT4 PTPRE PPP3CA RBM38 GSTP1 BLVRB MIB2 CRLF3 SLCO3A1 CBLB NRIP1 EIF4EBP1 MROH1 MUC1 SLC25A45 PER2 IL2RB VDR PRR5L ITM2C TBC1D9 NIBAN1 CTLA4 CSAD CSGALNACT1 NCKAP1 DOCK10 EGLN1 ESYT1 ARHGAP30 SYNGR2 KRT14 CSK GATA3 PLXNB1 CDV3 CST3 SELENOP HS3ST3B1 PRMT2IP FABP5 CTSS NIN LCP1 GIMAP5 DOCK2 COL1A1 TBC1D8 SLC38A7 TNK2 TMEM243 CTSH GPSM3 MBNL1 CDCP1 PERP MED20 C1QA NFIL3 TESPA1 ORMDL3 TNFAIP3 VAMP1 CD247 ATP1B3 DDX3X AK1 SPAG9 GADD45B TGFBI PUM2 ITPKB KCNK6 PPP1R14B TRIB2 EIF6 ICAM3 ARHGAP25 UCK2 HEBP1 ITGAX MCM5 SARDH PITPNC1 UBA52 AGAP2 MBP TMC8 DSC2 RIN2 ENO1 TRAF3IP3 SOD1 CTBP2 ACSL1 IL13RA1 MCOLN1 TXNDC5 LDLR PLCXD1 MAT2B ANXA6 RAB31 SP3 DSP UBE2E2 CEMIP2 RBM33 ENTPD1 CHD3 SLC66A2 GLCCI1 CDK17 FOSL2 PECAM1 ORAI1 TSHZ2 TMEM176B CDC42BPB PHF19 ZNF516 RASA1 BIRC6 EFNA1 VPS13B TACSTD2 PICALM GLIPR2 RFFL RAB24 NSD1 FCHO1 POLR3GL ATF3 KLHL5 MCM2 PLCB3 CTNNA1 OXNAD1 GSN LYN NFKB1 ERRFI1 MARCHF5 GNAQ N4BP2 P4HA2 AHR HS6ST1 MAFF TP63 IL27RA SURF4 TRAF1 G6PD MOGS PAG1 RAI1 TNS3 LDB1 IFI30 SLC75A1 EPAS1 HACL2 KIAA0319L APOL2 RGL2 FANCI PPP2R5C PHC1 ACACA GNPTAB TAF7 MINK1 CARMIL2 IFNAR2 BRD1 PITPNM1 LAD1 NMRK1 HECA CCND2 BBLN BCL2 ITGAV GIMAP4 NSMCE3 HCLS1 KLF4 CDKN2B TNFSF8 SERINC2 GBE1 MICAL1 STX7 RTN4 BTN3A2 CORO1C CEP170B SEPTIN9 ARID5A TIAM1 SH3PXD2B GRAMD1B IL18R1 STK17A ZC3HAV1 SP100 HMGN3 WNK1 CPM MYO1E STAT3 CHD2 GGA2 UNC93B1 TGIF1 HSPG2 ATP8B2 DHRS3 DPYSL2 CEP85L FLT3LG PBXIP1 GPC1 ARHGAP4 RIPOR1 SEMA4A ACAT2 CDK13 CD55 PDK1 DDHD1 S100A9 THBD BTN3A1 EVC TCF19 CMTM3 TIMELESS GM2A MACF1 DUSP7 ELAPOR1 GBP2 C16orf54 SEC11C PLCB2 QRICH1 RHOB MARCKS FBXO32 PLD2 PWWP2B MYCBP2 VPS37B CASD1 ANKRD12 GIMAP2 MYC CNOT6L RGS14 CD82 HEBP2 DBI DSC3 SLC43A3 IFNGR1 KHDC4 TRIM44 RBM47 P2RY10 TLK1 SLTM SH2D1A LRCH3 PER3 LASP1 FAM53B BICD2 CHP1 RAB34 MIMS1 GPR155 HLTF CDC42EP1 ADIPOR1 ACTN4 SON GRAMD1A WARS1 DSG3 RNF44 EVI2A ADM PPFIBP1 UBASH3B NDST1 RCSD1 ANKRD10 SERINC5 CREG1 PRRC2C RNPEP EMP1 MSL2 CLDN1 MPZL1 PTK2B TRIO PACS1 TOMM7 THADA ABR ZDHHC18 LMNA ATM CEBPG RTN3 CORO1B HSPB1 GNB4 LYST OCIAD2 EPPK1 RCAN3 STIM1 LMNB2 SORL1 H1-4 RHOH SLC6A8 IL2RG PSTPIP1 DTX3 TCF7 ABCC5 TRABD2A CKS1B RNF213 FSCN1 PPP1R15B EBNA1BP2 PRDM2 PPT1 TNFAIP8 ADAM9 S100A16 STAG2 ADAM10 SIRPG EXT1 OTUD3 FER AAK1 NFATC3 GAA ITPR3 ATF7IP SREBF1 PTPRS LAX1 DAAM1 AFF4 EED IRF3 SLC44A1 TYROBP KAT7 PHF5A CLK1 CD99 SETDB1 MS4A6A HERC1 BMP2K CLN8 AP1B1 NT5DC2 DDIT3 LRRC8A MDK USP34 CHAF1A RBPJ CREM PHF3 NPAT HSPA6 PNMA1 SEMA4D PTGFRN CD24 REST LEF1 GMIP PEA15 FAS PNRC1 FMNL2 STX16 STX3 RBL2 GLA CD226 RORA CKLF SH2B3 PLA2G6 FOS MLLT6 PYHIN1 CAB39 AKR1A1 CNOT12 LITAF CYTIP RASAL3 NCKIPSD KRT15 ALCAM ID2 ITGA2 IRAK1 IRAG2 STX12 CDH1 GIMAP6 PLIN3 IKZF3 WAS FGD3 CCNDBP1 PALM2AKAP2 MCM7 SFI1 CCDC91 ABL2 ST6GALNAC6 PLBD2 EPHX1 SLC15A4 PBX4 PATJ IFITM3 NDUFV2 TSC22D3 NEDD9 PDCD4 C1orf21 PTPN22 ATP2A3 S100A14 EML4 FANCA DSE SLAMF7 PDLIM5 S100A2 TNIP2 DCAF16 CYLD TMT1A ZNRF1 CLDN7 LNPEP IL6R PLXNA1 DNM2 ITPRID2 TRRAP CYC1 PCM1 DDX5 SEMA3F IL32 RB1 ISCU STAT2 LDLRAD4 ENTPD4 DDX6 ADD1 LDHB HDGFL3 PTPRJ EEF2K KIF21B HDGF CD276 HMG20B ATP8A1 CELSR1 NFIC GLUL SIRAL2 RAP1GAP2 PRKD2 GPR65 YWHAE TAGAP LBH IRF6 SCD HIPK1 GRAP2 KRT17 ST8SIA1 BTG1 SFXN1 TRAF5 CD2AP SVIL IDH2 SWAP70 DOCK1 TWSG1 SLC43A2 NLRC3 MAF SLC12A7 THEMIS OAZ2 NADK PFDN5 TBC1D9B ACP2 CD48 MYO19 KLF10 KCTD17 BAIAP2 SPINT1 SCAMP4 APOBEC3C IER2 TEX2 SMC6 FNBP1 PRDX6 MIER1 AQP3 DAB2IP NME2 ZNF831 SERPINB6 SRC GALM TGOLN2 FTL SLC16A3 RNF125 CTPS1 NOP53 SELENOS ARL6IP5 CYB561A3 RBM25 MFN2 MFHAS1 CSNK1E KLF11 DOCK11 IRF8 S1PR4 CAPN2 CD69 VAT1 MGAT1 XBP1 GTF2B TOX2 TIMP2 ISG20 HRAS HMOX1 ITPKC GRN PLEKHF1 CDKN2A TNFAIP2 TSPAN3 SAT1 IKBKB ARPC1B IGFLR1 ITPRIPL2 IKZF1 IL1RN ARID3A RHOF SH3KBP1 PDXK CALM3 SHB RNF167 FOXO1 MIDN SLC1A5 PIM2 SAMSN1 NFKB2 PLCG2 RAB8B NECTIN2 CD40 CD53 LCP2 ELK4 FGL2 TNS4 IFRD2 ARHGAP15 CEBPD GOLIM4 CD68 GFI1 ELOVL5 ICAM2 DNAJB4 P2RX5 SERINC1 CTTN APP UBASH3A ST6GAL1 HES1 SDC4 CFLAR SORBS3 GRK3 ID3 IPPK PSPC1 FUT8
